Paper: PMC9274732
Gene lists read by software from the paper's tables and supplementary files (Rummagene). Names were converted to human gene symbols, whatever the organism studied; row order is not kept.

Column: thnov12p5138s2.xlsx-Table_S4-Table_S4_Comparison_of_RNA_protein_and_phosphorylation_site_abundance_changes_between_KRAS-Mut_and_WT_tumors
Caption: Supplementary tables  Click here for additional data file
Genes (97): ALCAM, ANPEP, ARHGAP10, ARRB2, ATP1B1, ATP6V1C1, AUP1, BAIAP2, BCL11A, C19orf33, CCDC43, CCDC91, CD47, CLDN2, CMAS, CNP, COLGALT1, COQ8A, CTSA, CYB5R2, DGAT1, DHRS11, DNAJC8, ECH1, EHD1, EHHADH, EIF2B1, EPB41L2, EPHB3, ETHE1, FHL2, FOXRED1, FTH1, GPA33, GPX2, GSPT2, HGH1, HINT3, IFIH1, IFIT3, IFIT5, IFITM1, IGFBP2, KALRN, KCNN4, KRT18, LGALS4, LLGL1, MAP4K2, MLEC, MON2, MX1, MX2, NAB2, NAPRT, NDUFS6, NEBL, NME3, NMNAT3, NOSTRIN, NT5C3A, NUDT4, OCLN, OGFR, PARP10, PARP12, PGM2L1, PIK3R1, PIP4K2C, PKP4, PLEKHA5, PRPF31, PSIP1, RAB32, RABL6, RASA1, RELL1, RFC1, ROCK2, RPS15, SCAF11, SH3BP4, SLC25A3, SLC25A6, SMC3, SP110, STK39, SUDS3, TAP1, TAP2, TBXAS1, TGFBR2, TMCC1, TMSB10, TSPAN8, TXNDC9, VCPIP1

Column: thnov12p5138s2.xlsx-Table_S4-Unnamed_2
Caption: Supplementary tables  Click here for additional data file
Genes (86): ALCAM, ANPEP, ARHGAP10, ARRB2, ATP1B1, ATP6V1C1, AUP1, BAIAP2, C19orf33, CCDC43, CCDC91, CD47, CMAS, CNP, COLGALT1, COQ8A, CTSA, CYB5R2, DGAT1, DHRS11, DNAJC8, ECH1, EHD1, EHHADH, EIF2B1, EPB41L2, EPHB3, ETHE1, FHL2, FOXRED1, FTH1, GPA33, GPX2, GSPT2, HGH1, HINT3, IFIT3, IFIT5, IFITM1, IGFBP2, KCNN4, KRT18, LGALS4, LLGL1, MLEC, MON2, MX1, MX2, NAPRT, NDUFS6, NEBL, NME3, NMNAT3, NOSTRIN, NT5C3A, NUDT4, OCLN, OGFR, PARP10, PARP12, PGM2L1, PIK3R1, PIP4K2C, PKP4, PLEKHA5, PRPF31, PSIP1, RAB32, RABL6, RASA1, RELL1, RFC1, ROCK2, RPS15, SLC25A3, SLC25A6, SMC3, SP110, STK39, TAP1, TAP2, TBXAS1, TMSB10, TSPAN8, TXNDC9, VCPIP1

Column: thnov12p5138s2.xlsx-Table_S7-Table_S7_Kinase-substrate_enrichment_analyses_KSEA_in_CPTAC_and_CCRC_cohorts
Caption: Supplementary tables  Click here for additional data file
Genes (262): ABL1, ABL2, ACTR2, ACVR2B, AKT1, AKT2, AKT3, ALK, ARAF, ATM, ATR, AURKA, AURKB, AURKC, BCKDK, BCR, BLK, BMX, BRAF, BTK, CAMK1, CAMK1D, CAMK1G, CAMK2A, CAMK2B, CAMK2D, CAMK2G, CAMK4, CDC42BPA, CDC42BPB, CDC7, CDK1, CDK14, CDK16, CDK19, CDK2, CDK3, CDK4, CDK5, CDK6, CDK7, CDK9, CHEK1, CHUK, CILK1, CLK1, CLK2, CLK3, CLK4, CSF1R, CSNK1A1, CSNK1D, CSNK1E, CSNK1G1, CSNK1G2, CSNK1G3, CSNK2A1, CSNK2A2, DAPK1, DAPK2, DAPK3, DMPK, DYRK1A, DYRK1B, DYRK2, EEF2K, EGFR, EIF2AK2, EPHA1, EPHA2, EPHA3, EPHA4, EPHA5, EPHA6, EPHA7, EPHB1, EPHB2, EPHB3, EPHB4, EPHB6, ERBB2, ERBB3, ERBB4, FER, FGR, FLT1, FLT3, FRK, FYN, GRK1, GRK2, GRK3, GRK4, GRK5, GRK6, GRK7, GSK3A, GSK3B, GTF2F1, HCK, HIPK1, HIPK2, IGF1R, IKBKB, IKBKE, ILK, INSR, INSRR, IRAK1, IRAK4, ITK, JAK2, JAK3, KDR, KIT, LATS1, LATS2, LCK, LIMK1, LIMK2, LYN, MAK, MAP2K1, MAP2K2, MAP2K3, MAP2K4, MAP2K5, MAP2K6, MAP2K7, MAP3K12, MAP3K5, MAP3K6, MAP3K7, MAP3K8, MAP4K4, MAPK1, MAPK10, MAPK11, MAPK12, MAPK13, MAPK14, MAPK15, MAPK3, MAPK7, MAPK8, MAPK9, MAPKAPK2, MAPKAPK3, MAPKAPK5, MARK1, MARK2, MARK3, MARK4, MET, MINK1, MKNK2, MOK, MOS, MST1, MTOR, MYLK, NEK1, NEK2, NEK4, NEK6, NEK9, NLK, NTRK1, NTRK3, NUAK1, NUAK2, OXSR1, PAK1, PAK2, PAK3, PAK4, PAK5, PAK6, PBK, PDGFRA, PDGFRB, PDK1, PDK2, PDK3, PDK4, PDPK1, PIM1, PIM2, PIM3, PKD1, PKD2, PKM, PKMYT1, PLK1, PLK2, PLK3, PLK4, PNCK, PRKAA1, PRKAA2, PRKACA, PRKACB, PRKACG, PRKCA, PRKCB, PRKCD, PRKCE, PRKCG, PRKCH, PRKCI, PRKCQ, PRKCZ, PRKD1, PRKD2, PRKD3, PRKDC, PRKG1, PRKG2, PTK6, RAF1, RET, RIPK3, ROCK1, ROCK2, RPS6KA1, RPS6KA2, RPS6KA3, RPS6KA5, RPS6KB1, RPS6KB2, SGK1, SGK2, SGK3, SLK, SRC, SRRM1, STK10, STK11, STK24, STK3, STK38, STK38L, STK39, SYK, TBK1, TEC, TESK1, TGFBR2, TLK1, TLK2, TNIK, TRPM6, TRPM7, TTK, TXK, TYK2, UHMK1, ULK1, VRK1, WEE1, WNK4, YES1
